Paper: PMC13607853
Gene lists read by software from the paper's tables and supplementary files (Rummagene). Names were converted to human gene symbols, whatever the organism studied; row order is not kept.

Column: v1.xml-Table_5-Category
Genes (10): AEBP1, MLANA, CGA, GMFG, HLA-DPA1, LGALS4, AKR1C1, IGLL1, EIF1AY, HLA-DRA
